Paper: PMC3332147
Gene lists read by software from the paper's tables and supplementary files (Rummagene). Names were converted to human gene symbols, whatever the organism studied; row order is not kept.

Column: v1.xml-Table_2-Gene_name
Genes (37): IL6ST, ZNF563, FIGLA, DLG2, TMEM130, HIGD1B, SEMA5A, PLCG1, DEPP1, NPTX2, TMEM140, ATP6V1A, TRAPPC10, ALDH8A1, YBX3, PDE12, MYOC, SPCS2, ZNF614, KLF15, GNAI3, ZNF154, SLN, MARCHF2, ACBD3, TMOD1, SULT2B1, GPIHBP1, RARRES2, FERMT1, EGFL7, KLF5, CFH, TMEM97, SEMA5B, APOBEC3B, HES1

Column: v1.xml-Table_2-Gene_name_1
Genes (44): PLA2G2A, TMEM130, GMFB, SPCS2, SLIT3, INTS15, EARS2, SNTB1, VPS33B, SCG2, TMX1, LNX2, PDE12, UBFD1, ZNF563, TMEM52B, YBX3, SULT2B1, MARCHF2, CBLN1, MXRA5, FERMT1, SLC39A8, SRPRB, CSTF2T, PDZD4, TRAPPC10, SLC39A10, COQ10A, MAP6, APOL3, TAS2R1, NOTCH3, NAALAD2, SHC2, NPNT, DBP, NADSYN1, ZNF154, DAAM2, ALDH8A1, DUSP18, DNAJB11, RUNX1T1
